Gene lists read by software from the paper's tables and supplementary files (Rummagene). Names were converted to human gene symbols, whatever the organism studied; row order is not kept.

Genes (1560): PPIL1, NOTCH1, RPL5, RBL1, POLDIP2, HNRNPF, CDK4, RAB7A, PRPF38B, CAST, HMGB1, TNS3, GPS1, AHCTF1, NDUFB10, SUGP2, HPRT1, ACTN4, RPL6, APMAP, ARHGDIA, MCM3AP, MTREX, EDF1, BCKDK, CORO1C, NUP160, MED1, XPOT, RPL21, EIF3D, ZFR, HNRNPL, HIGD1A, COPS5, PRRC2A, PYCR3, CORO7, ZNF622, KRT1, SNAP23, PFKL, TFRC, FAM120A, GTF3C5, PRPF8, GABPA, CTNNA2, POLR3C, ZC3H7A, GALNT2, MLH1, NMT1, RPN2, CPNE3, USP14, AFDN, EXOC6, FXR2, PRDX6, NUP88, CSNK2A2, KRT5, CHORDC1, PCF11, CBR1, NAT10, TP53BP2, MRI1, NIFK, IFT74, KRT17, U2SURP, VPS51, RAB3GAP2, SUPT20H, RBM4, RPL28, MDC1, BCR, FUS, AK4, PGM1, NUP214, RAB5C, KATNAL2, PGD, EIF4G1, BSG, RPL35A, LSM2, SPTAN1, GSR, OBSCN, HMGCS1, SUGP1, BAG3, KRT9, CCDC8, SLC25A24, LGALS1, PREP, CBLL1, SRSF3, PTRH2, KPNA4, TALDO1, ANLN, STX5, NDUFA8, FUBP1, PUF60, WIPI2, BLVRA, HSP90AA1, PTBP3, ETFB, NCAPG, ECI1, NACA, RPS16, ARPC3, FTSJ3, BRIX1, LANCL1, PRKAR2A, PSMD8, CBS, PGK1, CTSC, ZNF250, REPS1, OCIAD1, STIP1, HSPA4, SH3GL1, GPRC5B, PCYOX1, ACACB, AARS1, PSMB5, HAT1, RPL31, RBSN, PSMD4, ADSS2, YWHAE, CLPTM1, TRIP6, UBE2V1, FAU, ACTR2, ATP5MG, MRPS28, VRK1, DIDO1, STAU2, ARID1B, MPP1, DNTTIP2, PEF1, RET, BLMH, ATP5MF, RPL37A, MTHFD1, VPS13C, MAML2, PDE12, FKBP15, PTMA, RPS8, LTA4H, FKBP3, WDR5, EEF1G, RBM22, DNAJB1, DSP, CSRP1, HNRNPAB, NOP2, DERA, CDC42, NELFA, PSME4, RAD21, SF1, TSR1, SON, AXL, SLC25A13, SNRPD2, TRIR, SLC30A7, LEMD3, RNH1, SF3B2, SRI, SMU1, ALYREF, TXNL1, MSH6, ZC3H11A, PAFAH1B1, UQCRC1, PCNP, SCO1, PPP1CB, CEP131, RACK1, RPS25, SRPRB, TAF7L, SMC4, RBM6, RAB10, ESS2, TMED9, RPS28, PSMA4, AP3B1, MT-CO2, EGLN1, RANBP2, TJP1, NUBP2, UBE2L3, ALCAM, TAB2, SPART, PRMT5, PFKP, CNOT8, TST, XRCC6, ACAT2, IRF3, AKR1A1, PSMD10, RPL11, UBE2I, FLNC, FARSB, EPS15L1, LARS1, BPTF, LBR, IGF2BP3, RPL10A, KMT2D, PCBP1, PDK3, PALM2AKAP2, RPS29, RUVBL1, ZC3HAV1, EIF3E, WASHC5, SSRP1, SCAF1, MYH9, MAP1B, EPB41, SNX12, L3MBTL3, HSP90B1, GPI, SUGT1, TRIM28, RPAP3, TMEM33, PPP2R2A, PLP2, PTGES3, PPAT, ANP32A, FN1, SNRPD3, NUP107, PSAT1, EIF4B, CZIB, ASCC3, ZNF687, HBS1L, BCAS2, MIF, NIPBL, RPAP2, PAK2, COX17, SNRPF, CTNND1, JMJD1C, ABCF1, SLC25A1, PRMT7, RPL30, COL1A2, STAT1, DDX39B, CYFIP2, ACLY, AHCY, MAP2K4, LAS1L, TPI1, DNAAF5, PARD3, EIF4H, ITGB1, CA8, SSB, LPCAT1, DDX56, RARS1, LRPPRC, TDRKH, PAICS, RPS9, RIF1, SEH1L, ACOT9, HMGB2, BCCIP, ZYX, AFTPH, VTI1B, SAMM50, CHMP4B, PDCD5, PGLS, DIP2B, VIM, NOC4L, EEF1B2, NCOA6, CTPS1, CHAMP1, MRPS30, LYPLA1, RIC8A, COPRS, DSG2, ENO1, MAPK1, ATP6V1A, TET2, TCF20, VCP, SPCS2, KIAA1671, PRPF19, CTNNA1, MTMR6, RBPJ, EZR, RTN3, SDHB, UPF1, MACROH2A1, PSMC5, ERBIN, PSPC1, INTS12, BOLA2, CEP55, KPNA6, ARID2, EIF4A3, KIF23, LASP1, RAB18, KNOP1, CWC15, SEC23A, POLD3, PSMC6, COIL, RAB35, PDS5A, NUMA1, NR3C1, DIAPH1, PSMB3, GAPVD1, SNRPE, ARL6IP4, MKI67, CNN3, ATP5F1A, IARS2, NSUN2, LRRC59, EDC4, VAMP3, RBBP6, ADSL, NOTCH2, KHSRP, NUFIP2, CCT7, DDX41, RPS19, RAI1, CTBP2, ANK3, RPS2, EIF3F, LETM1, CSDE1, DDX6, NARS1, YARS1, P4HB, WIZ, HAUS6, CAD, SKIC3, SLC25A6, FHL1, COX6B1, CARS1, PPP1CC, LIMA1, EFTUD2, UCHL1, HDAC1, PUS7, KIF5B, GCN1, CAPN1, GTPBP1, PSMD11, FOXK1, DDX46, SEC13, XRCC4, RPS7, CSNK2B, CKAP5, PPM1G, COPB2, RPS12, HSD17B4, ISOC1, SMARCC2, ZC3H14, TJP2, JPT1, PRDX2, RAB5B, KIF11, UBE2Q2, MFF, COPA, CD2BP2, ADD1, EPHX1, CCT6A, WNK1, TXN, RNF2, FKBP8, GMDS, CNOT2, IGF2BP2, FDPS, PSMC3, PDIA6, CYC1, ING3, NT5DC2, TRIP11, PARVA, SERBP1, MUC16, CALD1, PRPSAP1, CCNB1, SSR4, ATP5PB, HDLBP, HSPA8, TTC1, CAMK2G, XPO5, APEX1, MTA2, STX12, NPM1, CDV3, CD44, NUP133, CMTR1, NOSIP, APOO, APRT, NASP, ZFP1, VCPIP1, ZC3H18, RCC2, ABCD3, KRT6A, KIF1B, AHSA1, RPS15A, DDX21, QTRT2, GART, CS, RTN4, ATP6V1D, USP47, PSMD6, TAF9, PLRG1, AIMP1, THRAP3, DDOST, RPL15, HSPH1, SRPRA, RBM39, H4C1, HNRNPH1, PREX1, SNRPD1, TLN1, TNPO1, MSN, TMEM43, PDLIM5, CSK, TRPS1, CAMSAP1, HIC2, KIAA0753, STMN1, AIMP2, OBI1, NUDC, GTF2F2, PQBP1, TMEM205, RAB1B, MBD3, EIF3M, TMPO, UBA2, MAP4K5, TUBA1C, GPN1, CNOT12, MYL6, CDC37, PKM, CALR, TXNDC17, RPS5, CAPZA1, HSP90AB1, NONO, BCL11A, HNRNPUL1, CLIC4, ATP5F1B, PSMD1, EHD1, EIF3H, NAA15, VDAC2, IARS1, TFDP1, RPN1, NELFB, MTCH2, NMD3, APEH, STUB1, FLNB, PHB1, CPSF6, TBCD, AQR, OAT, MTDH, ARID3B, VAT1, GLO1, PRKACG, ALDOA, KYAT3, RBM25, MEMO1, CCT4, ARFGAP2, RPL7, FAM162A, IGF2BP1, RBM14, MCM7, DUT, PRPF4, SART1, PIK3R4, HDAC2, AP2M1, PPP1CA, ACTB, PWP2, POLA2, EFNB1, EIF3L, COPZ1, PLEC, KRT2, PIN4, PCNA, TNRC6A, TWF2, SLK, OTUB1, NOP56, HMOX2, ALDOC, GNL3, PDAP1, TOP2B, UBA3, RPS20, EIF1, RSRC2, MPG, SCYL1, CYB5R3, RAB11FIP1, TCOF1, PNP, NOLC1, MAGED2, USP9X, STEEP1, KPNA2, SSR3, EIF3B, FASN, ZBTB21, ZNF281, YWHAZ, VPS35, ASNS, GCFC2, WASHC2C, HM13, GDI2, DVL3, ERCC6L, SRPK1, TWF1, DAD1, PRCC, MCM5, SNX9, RBM17, FABP5, PPIA, EIF3G, HNRNPK, PHF21A, FADS2, TAGLN2, PPIL4, CPNE1, SRP14, POLA1, USP7, SRP68, RAB21, MPDU1, CBX3, DHX36, NELFE, COPS2, PDIA4, BTF3, PIK3C2A, TES, PC, TRIP13, DDX5, WDR77, KIFBP, NBN, PUM1, HSPD1, CCT3, ARHGAP1, SUB1, ADH5, ZMYM4, TSLIG3B, DPP3, MCCC1, NEDD1, MAVS, MTAP, SRSF11, CUX1, NAP1L1, CDC23, AASDHPPT, DARS2, MRPL21, HUWE1, PRAF2, BRCA1, MGA, BUB3, PPP1R10, DCP1B, SLC25A11, SLC25A5, EPS15, NUP98, FAM3C, RAE1, ELOB, DSTN, NUP93, EPB41L2, PRPF6, TSFM, MAML1, TUBB8, PITPNB, IRF2BP2, ESYT1, TFCP2, BYSL, USP39, DDX1, AARSD1, RPL3, CAPN2, TRMT112, SEC22B, PTPN11, CDC73, MLEC, SPCS1, ISYNA1, DDB1, BMS1, CHERP, RANBP1, COPG1, ZNF699, RTCB, MOV10, ZMYND8, NOL6, PALLD, CAPRIN1, SNRPC, NANS, ARF4, IRAK1, RRM1, CANX, OSBPL11, CEP192, EPRS1, DNMT1, CAND1, ZNF185, CASP8, TTLL12, TUBB4A, STAG2, TMED10, TCERG1, RFC5, SF3B3, RPL12, CDK6, SEC31A, NCAPD2, IDH2, PARP1, GEMIN5, XPO7, AP3D1, PSMB2, STAU1, FEN1, DHX15, PKN2, SRP9, SALL2, G6PD, ILKAP, NSFL1C, PSMC2, MRPS27, ACP1, ZNF318, UBE2K, RPS6, SHMT2, NANP, TP53, PPME1, GPATCH4, CCT2, MRTO4, UBAP2, RPS13, CCNT1, RPS4X, GPKOW, ILF2, ARPC2, TOMM40, XRCC5, CCT8, CSTF3, RPL27, DNAJB4, ESD, SRRM2, TTC28, LIN54, ATP2A2, TBL3, NUP50, PRPSAP2, MCM6, DRG2, GNB1, PAF1, PROCR, PPP2R1A, RPS18, HSPA9, CNN2, WRNIP1, RPS23, WAC, S100A10, PIK3R1, ARPC4, GNAI2, DNM2, TKT, ETFA, KRI1, CWF19L2, IQGAP1, PRPF31, HSPB1, ARSF, ABI1, GIT1, ANKFY1, G3BP1, SLC1A5, MAP4, DDRGK1, JCAD, RPS14, EXOSC9, VARS1, RBM10, UBE2M, AKAP12, RBM33, NOP58, NT5DC1, HNRNPR, PSMA1, UBE2O, STRAP, BCAS3, EIF3K, DDX42, OSGIN1, MCM3, RANBP3, NXF1, NAMPT, OCLN, MRE11, PFKM, ADISSP, NCLN, GNPNAT1, RPL36, BCAP31, TASOR, PEAK1, TRIM33, EBNA1BP2, ELAC2, COX4I1, RTF1, GDI1, RPS6KA3, EWSR1, RHOG, DDX17, TOX4, TUBB, MCMBP, RBM26, ACTR3, ZCCHC8, YME1L1, ANP32B, SLIRP, SLC3A2, PLS3, LDHB, SLC25A3, ACSL3, PRXL2A, PSMC1, DPYSL2, LMNA, SNX1, RPS3A, CNOT9, PSMG1, RFC2, TIMM50, NOL11, NDUFB5, CTTN, RPL14, ARFGAP1, MACROD1, EIF4A1, SLC16A1, EIF4G2, PCCA, CHAF1A, PSMA6, MDH2, YLPM1, WDCP, ACIN1, DNM1L, IPO5, PRKDC, WAPL, BBX, SYNCRIP, ZNF384, STIM1, PREPL, KRT4, SAPCD2, TIMM44, DCTD, YEATS2, EIF3A, WDR70, ICE1, GNL2, HNRNPD, LONP1, RPA1, NKRF, GAPDH, DVL2, RPL9, SMCHD1, USP5, GBE1, USP34, PRDX4, NOP14, PSMD3, PSME2, ACAT1, GAMT, RPL23, CNPY2, AGK, MEF2D, RECQL, ADAR, RNASEH2B, EPB41L3, KRT10, VAPA, HSD17B10, SNW1, SURF6, KRT19, STRN4, RANGAP1, MSH2, YTHDF2, SVIL, TTF2, FKBP1A, TNRC6B, UBAP2L, UBA1, ILF3, FIP1L1, OGA, ACTBL2, PMPCB, AHNAK, PHF5A, ACACA, GNAS, DDX39A, CCDC50, EEF2, CKAP4, BAIAP2, CCAR1, MPI, CSTF2T, TBCA, ROMO1, PABPC1, PATL1, XPO1, TSN, AGFG1, KPNB1, SLU7, CIAPIN1, ZNF236, RTCA, ADD3, ESF1, RHOC, NUP155, PGM2, WDR75, MFAP1, PA2G4, DHFR, LDHA, EIF4G3, KHDRBS1, EEF1D, MTA1, CELF1, FSCN1, SPAG9, MMGT1, RBM27, RPSA, TYMS, RPL35, SF3A1, PPP5C, HSPA4L, RNF169, MCAM, COPG2, FBL, CCDC88A, PIAS2, CHD8, TUFM, ANXA5, ENAH, MAPK3, DNAJC11, KRT79, LMAN1, KRT18, EIF2B4, IGF2R, RABL6, EFHD2, RBBP4, RAB1A, PYGB, TRMT6, ALMS1, SFPQ, UBXN4, CEP170, SRP72, RFC3, SCYL2, PSMD13, RPL18A, LUZP1, SEC16A, USP10, EIF2B2, EEF1A2, BAX, NHLRC2, ANXA1, ZFYVE16, LUC7L3, KNL1, RPL17, BCAT2, RO60, PRDX3, ZNF638, SNX18, PFN2, CCDC47, RPS21, CMC1, MCM2, CNP, VPS26A, CAPZA2, LMAN2, GOSR1, ECPAS, HSPA5, PDXDC1, SANBR, EIF2B1, PGRMC2, STRN, TIMM13, PES1, FKBP4, STT3A, MYBL2, PITRM1, PSME3, RPL18, TRIM25, PARK7, HNRNPDL, HP1BP3, TPD52L2, FUBP3, MAP4K2, TOMM22, TPX2, SAFB2, CSTB, SCD, TARS1, QSER1, FRG1, RPL13, RPL4, IMPDH2, MASTL, PRIM2, TUBB6, PTBP1, COPB1, FBXO22, RSL1D1, PDLIM3, SRP54, RPS17, HSPBP1, U2AF2, DNAJC7, EHBP1, COMMD4, SEC61A1, ERH, MATR3, SEC23IP, POLDIP3, ACTN1, KMT2A, UBE2V2, ATIC, CARD11, NUP37, HSDL2, SMARCE1, EIF2S2, FERMT2, PSMA3, SNU13, TBC1D15, HK1, POLR2B, PRKCSH, ATP6V1H, NAP1L4, ALDH9A1, AGTPBP1, CD59, NSF, NAPA, CD81, RHEB, PFN1, ABCE1, CNOT1, SNRNP200, EIF6, EHMT1, PSMB1, ARHGAP21, MON2, GSK3B, PPA1, FKBP2, PPIH, MYH10, CACTIN, PHF2, DAP3, GMPS, WDR1, GATAD2A, INPPL1, KDM3B, CFDP1, ADNP, CAPNS1, SERPINH1, GTF3C4, UFC1, OSBP, DHX30, IGBP1, UNC45A, YBX1, PSMD7, LAMTOR1, NPEPPS, MRPS2, AP3S1, TRMT10C, PRDX1, RPL7A, HACD3, DYNC1H1, RRP8, CLTC, BZW1, CAT, CNOT3, WDR43, FLYWCH2, ACOT7, APBB1, SNRPA1, CCAR2, GFPT1, SMC2, TRIP12, AFG3L2, SFXN1, BCLAF1, KTN1, SNX2, SF3B1, TBC1D12, PTPN1, PDLIM1, HCFC1, DCTN1, FLNA, LARP1, RHOA, SORD, STX7, DHX16, RPL29, AK2, ESRP1, PSMD12, RIMOC1, PLIN3, DHX9, SMARCA5, SND1, RPL24, RPL38, PCM1, KRT8, KRT13, TIPRL, GSTP1, CLIC1, MDH1, CGN, SPDL1, HADHA, EIF2S1, SURF4, ALDH7A1, HSD17B12, ARFIP2, SF3A3, TMX1, CKB, YAP1, IPO7, AP1M1, HACL2, INCENP, ARF5, RTF2, NCOR2, BZW2, RPS11, MTPAP, SCAMP1, PELP1, CAP1, CLINT1, NCOR1, KARS1, TRAP1, SRSF10, MAPRE1, UBTF, PHB2, LRIF1, RPL32, GIGYF2, PARN, PSME1, HNRNPM, SLC7A5, COLGALT1, DRG1, PCMT1, NUP58, DBN1, TKFC, CCT5, PSMD2, RHOT2, VAPB, YWHAQ, EHD4, H1-2, BICD2, PCBP2, HNRNPA0, SRM, KRT14, CFL1, ATP1B3, CC2D1A, PPP6R3, FXR1, NTPCR, STRBP, TMED2, GIPC1, RFC4, DHX29, PHF3, ELP1, KPNA1, CBX5, RPL27A, NSDHL, SPTLC1, IK, SAFB, SRSF9, EXOSC3, ARID1A, NDUFA9, MYO6, RRAS2, SCAMP3, PRRC2C, TXNRD1, RPL22, CSE1L, RSF1, GSTO1, PHGDH, NACC1, HNRNPU, SPEN, DEK, XRN2, PPP2R5D, AKR1B1, GRHPR, EMD, SETX, FLOT1, IST1, CRKL, GTF2I, NEDD8, FASTKD4, RRM2, TOPBP1, MRTFB, ATP1A1, SNX5, ALDH18A1, CDK13, DBNL, MCM4, PFAS, VDAC3, SDHA, GYS1, CARM1, EIF4E2, DNAJC8, CSTF1, TBCB, RALY, CAMSAP3, DCTN2, BANF1, EIF5B, STT3B, CISD2, SUMO1, SEC23B, GANAB, VDAC1, CSRP2, API5, BCOR, SYMPK, DYNC2H1, SUPT16H, NUP153, RPLP1, TOR1AIP1, CADM1, TPR, EMSY, RALA, CACYBP, RAB14, YWHAH, SART3, RADX, STAT3, SQSTM1, CRNKL1, DHX38, ZMPSTE24, MED17, VTN, COX6C, RPL8, MTA3, PRDX5, OXSR1, COL1A1, NOC2L, AAMDC, CD2AP, SIX4, COMMD9, CORO1B, PDIA3, FAM114A2, CUL2, ELAVL1, TMEM165, ATXN2L, PLEKHA5, VCL, ARID4A, MTR, TTK, RPL23A, ZC3H4, RANBP9, PRPF3, PSMB6, CDK1, GATAD2B, AGL, FARSA, ABCB7, ERO1A, LUC7L2, GPX4, DDX18, AKAP1, NUP62, TUBB4B, MANF, TMEM109, CAPZB, CHMP5, DARS1, HNRNPA3, MYH14, PDCD4, TARDBP, NCAPH, PRPF40A, COMT, NUP205, RAN, RAB6C, RUVBL2, POFUT1, RPRD2, TCP1, SWAP70, TFIP11, TCF25, SEC61B, NIT2, GLRX3, LIMD1, SF3B6, BICRA, ACTG1, PIH1D1, AP3M1, TAF9B, PRRC2B, PGAM1, MAPK14, CSTF2, RPS3, SMS, RAB13, POLD1, RCC1, NSRP1, PRMT1, RPS6KA1, NARS2, MAT2A, RAI14, UTP14A, ZMYM2, CDC5L, ATXN10, RNPEP, PEBP1, RBM12, NUCLEOLIN, TK1, AKAP11, PIN1, HNRNPA2B1, RPS24, KRT16, RPL19, DKC1
Column: mmc2.xlsx-A_Data_Samples_530-535_in293-Gene_names

Genes (1550): DDX5, MAP1B, PGRMC2, WIZ, TRPS1, ADD1, LBR, MAP4K5, YWHAZ, RNF169, BZW2, SQSTM1, NEDD1, WAPL, XPO5, PTPN11, PSME2, NARS1, PDLIM1, NELFB, EIF3F, SLC3A2, TMEM205, ARF4, TTLL12, RPL9, NAA15, PFAS, SNRPD1, STAT3, EIF4E2, NAPA, EBNA1BP2, CTBP2, ACTN1, ANXA1, DHX38, ENAH, KHDRBS1, RHOT2, YTHDF2, ATP1A1, RPS18, POLA2, KIFBP, LIMD1, RPL10A, PRRC2C, KRT13, TRAP1, CSK, GSK3B, RPS28, ILF2, SRP14, XRCC5, PCBP1, WAC, BMS1, UFC1, ACAT1, SEC13, MTA1, SAFB, ESYT1, BCAS2, PGD, EPRS1, HSP90AB1, PPIA, PSMD7, LETM1, MCM6, SF3A3, CSDE1, SUB1, ETFA, AKAP1, UBE2K, BCR, CBR1, SNRPF, BUB3, ACTB, CSNK2B, PSME3, NSUN2, PCF11, GMDS, LUC7L2, GIT1, PES1, USP39, FARSB, PSMG1, CSTF2, HAUS6, SF3B2, MDH1, MSH6, EIF6, CLINT1, SUGP2, COLGALT1, PYCR3, PQBP1, WRNIP1, FSCN1, TBC1D15, KIF23, OTUB1, KPNA4, RANBP9, RPL24, AP1M1, EPS15, NACA, CUX1, RAB14, KRT18, TRMT6, H4C1, GAPVD1, EXOSC3, GNB1, ZFP1, DSTN, GTPBP1, SLC25A6, CSRP2, L3MBTL3, ZNF318, ALMS1, IARS2, FUBP3, OXSR1, SNRPD3, ATP1B3, AKR1B1, RARS1, ING3, DIP2B, PCMT1, UBE2L3, HSPA4, VRK1, ZC3H4, BANF1, CCT3, EMD, CCNB1, CDK6, USP47, VPS26A, FERMT2, FIP1L1, IMPDH2, SYNCRIP, CLIC1, VDAC2, PARN, CAMSAP1, RIC8A, RPS9, EIF2B1, ABCB7, MCAM, RPS4X, KPNA1, RAB13, ZNF236, ITGB1, FASN, ESF1, MAP2K4, PTMA, IGF2BP2, ZNF699, INPPL1, TPR, AHSA1, VAT1, SCAMP3, ZCCHC8, CAD, RBM39, CCT4, SLK, ZNF638, YWHAQ, STEEP1, MDH2, SSB, PSMD3, SUPT20H, MATR3, CUL2, RPS13, RANBP3, RAB35, BSG, EFTUD2, PUM1, NDUFA9, PPP2R5D, PSPC1, PPA1, YBX1, MAGED2, TRMT10C, VPS13C, CSE1L, ANK3, ZMYM2, SRSF9, RPL32, PDXDC1, OCIAD1, ATP5MF, POLD1, RRAS2, HACL2, RNPEP, RPS16, PPAT, TMEM43, RPN2, SNRNP200, ALDH7A1, ACACB, RAB3GAP2, GTF2F2, SF1, KATNAL2, RTF2, USP34, TNRC6A, DNAJB1, RPL23A, MAPK1, UCHL1, ARPC2, AGL, RPL22, CNN3, PDIA6, SRRM2, PHF5A, POLD3, DNAJC7, CCT5, HIC2, EPHX1, CDK4, PRIM2, PIK3R4, CMTR1, CCT7, COL1A1, AGFG1, ZMYND8, APEX1, ADD3, DAP3, ANP32A, ATP6V1D, ZMPSTE24, RAB1A, ACP1, DDX39A, EIF2S2, DNAJC11, COPA, VTI1B, MTREX, TMED10, SLC7A5, NUCLEOLIN, CSTF1, PCM1, SNX9, EIF1, SNW1, HMOX2, TMEM109, RPS8, SPEN, COMMD4, PUF60, FKBP8, PRPSAP1, AP3S1, UPF1, COPS2, RSRC2, MAPK14, CSRP1, TBCA, XRCC6, ALDOA, PARVA, ARID4A, EXOSC9, ARFGAP2, INCENP, CDC73, STX5, XRN2, HPRT1, SLC25A3, BLMH, PRDX1, PARK7, AHNAK, CDC23, TCF25, ARFIP2, GABPA, CFDP1, MRTFB, FARSA, CCT2, DDX42, WDR75, SVIL, GRHPR, SMARCE1, SFPQ, NUP62, RPS6KA1, GTF2I, KRI1, CACTIN, LIN54, PRDX3, CNPY2, PRPF6, COPS5, RPL8, IARS1, RTN3, ATP2A2, MCM5, TUBB4B, CHORDC1, PRPF38B, TMED2, CGN, CALD1, RAB10, MCM4, DRG1, AK2, CHMP4B, SEC61A1, EMSY, FABP5, GTF3C5, STMN1, GPN1, MTDH, NKRF, UBTF, GOSR1, EIF3A, THRAP3, COIL, RPS23, NAT10, EEF2, RPLP1, BCOR, PLEKHA5, RBM17, CRNKL1, RPS7, CIAPIN1, COL1A2, MLH1, ATXN2L, NDUFB5, TJP2, PSMC3, DCTN2, RFC2, RANBP1, HADHA, TWF1, IDH2, MPG, MPDU1, ARID1B, CEP170, EIF3B, ERBIN, PSMB2, MRPS30, HMGB1, LMAN1, HSDL2, PCCA, LDHA, BCLAF1, TYMS, MRPS27, PABPC1, PLRG1, ALDH18A1, AFDN, APBB1, AKR1A1, UBE2Q2, EIF4A3, TMEM33, PGAM1, PIH1D1, CYB5R3, ECPAS, SERPINH1, SLC25A13, NCOR1, NMT1, CCDC47, AFG3L2, PHF3, TMX1, PRPF8, CD2AP, HSPA8, RPS29, PARP1, PSMA1, EHMT1, RAN, GIGYF2, ZC3H11A, GART, TRIP6, COX6B1, SEC23IP, MCCC1, NDUFB10, OCLN, CAPN2, ESRP1, DARS2, EXOC6, MYO6, RPS19, STAU1, SRI, COX17, MAML2, HCFC1, RUVBL2, UBE2I, YWHAE, IGF2BP3, ESS2, ERO1A, GSR, NTPCR, PRRC2A, NOP58, CDC5L, MYBL2, NSF, CAMSAP3, NOP56, TMEM165, MFAP1, KRT9, RBM25, NELFE, AP2M1, DAD1, MKI67, CNOT12, NR3C1, RPL11, SHMT2, YLPM1, HSPB1, PUS7, TOMM22, IGF2R, PSMD2, NELFA, FAM3C, KPNB1, ZC3H18, DERA, MTMR6, ILF3, PHF2, EIF4G1, PALLD, NUP107, CDC42, ATP5F1B, SORD, TUBB4A, HNRNPAB, MAVS, NHLRC2, CTPS1, MTPAP, HNRNPM, ADISSP, SCD, CCNT1, PAK2, TCERG1, COX4I1, EIF4A1, SNU13, SSR3, HSP90B1, CDK1, CAST, PLS3, CARM1, TCOF1, TET2, TFRC, TTC1, PREPL, FHL1, CARS1, STUB1, BLVRA, FLNA, FKBP3, HNRNPL, ZC3H7A, ENO1, GNL3, OAT, CPNE1, DDX39B, PRPF19, CAPZB, ELOB, PRMT7, PRRC2B, RPL14, IFT74, GLRX3, TNS3, CD2BP2, RPAP2, NUP58, TTF2, PRDX6, LIMA1, POLR2B, CAMK2G, HACD3, SAFB2, HSPA4L, DSG2, RALA, SMU1, SRP9, MASTL, PRDX4, RTF1, CWC15, RAB5C, PIN4, ZFYVE16, USP7, MRPS2, FTSJ3, SERBP1, DYNC1H1, RPL21, LDHB, MANF, STIM1, CASP8, EIF3H, CMC1, HNRNPK, BICD2, NT5DC2, NASP, PAFAH1B1, PRPSAP2, PFN2, NOP2, RPL30, UBE2M, RPL23, PITRM1, FLNC, KIF1B, FAU, RCC1, HK1, KPNA6, CANX, HDAC1, RPS6, STAT1, PWP2, LUZP1, BZW1, RTCA, PHGDH, TOPBP1, MED17, MUC16, KTN1, LEMD3, EFHD2, MTR, DCTD, ATXN10, VDAC3, NSFL1C, NUFIP2, RPS6KA3, DVL2, INTS12, KIAA0753, DHX36, PRAF2, RACK1, MSN, ATP6V1A, ZNF384, SCYL2, STRBP, RAI1, PREP, PC, HNRNPA3, DDRGK1, RPL31, PSMD11, AP3M1, IQGAP1, TFDP1, TIMM13, DHX16, PRDX5, DYNC2H1, DHX29, CBX5, JCAD, CDC37, RRM2, RABL6, ACTBL2, VCL, ACAT2, RPN1, SEC23A, CNN2, TSLIG3B, EIF4G3, MCM3, SCYL1, EIF3G, ARF5, CKB, GPKOW, LRRC59, PSMA6, HM13, ILKAP, AHCTF1, CLPTM1, COPG1, DNMT1, CHERP, RPS17, RBBP6, TDRKH, KRT2, GATAD2A, ZFR, FBL, DHFR, WDR1, VAMP3, DSP, SNX1, GPATCH4, PRMT5, PHB1, HBS1L, BICRA, YEATS2, EEF1D, FOXK1, NSRP1, ABCF1, PPP2R2A, PSMC6, ADSL, IK, DNAJC8, POLA1, CACYBP, WDR77, LRPPRC, RBM26, ANP32B, MGA, MBD3, FN1, VARS1, TASOR, RBM12, LSM2, OSGIN1, SLC1A5, PSAT1, CKAP4, RTN4, PHB2, MSH2, CKAP5, GIPC1, CEP192, BTF3, DVL3, NUP37, HNRNPDL, NOTCH2, PSMD4, CISD2, RHOC, TMPO, PGK1, RET, DIAPH1, PSMD10, ALYREF, PMPCB, NOTCH1, RPL28, HSPA9, RPSA, TRIM33, PALM2AKAP2, TWF2, AGK, LMNA, ARSF, STRN, KNOP1, BAIAP2, PHF21A, MRI1, NCOA6, GPS1, PRPF40A, PFKM, RPL7, RPS11, ACSL3, BCL11A, TFIP11, TUBA1C, OSBPL11, DHX15, RFC3, NDUFA8, EHD1, CNOT3, HNRNPA2B1, APRT, CD81, CARD11, NARS2, SLC25A11, NUP50, MLEC, TJP1, TUBB6, CEP55, CHD8, ABI1, VPS35, CLIC4, AFTPH, PDCD5, PEAK1, CELF1, HNRNPR, TXNDC17, RPL35, LAMTOR1, PCNP, TNRC6B, MEMO1, PFKL, PFN1, SUGP1, RPL18, SCO1, QTRT2, TUBB, HSPBP1, SEC23B, RCC2, NOSIP, TNPO1, NUP133, GDI1, SMARCC2, EIF3L, SRPRA, SMC4, RPAP3, FXR1, MDC1, UBE2V1, SPTAN1, TSR1, SNX2, USP5, SDHB, IRF3, BOLA2, RPL3, TSN, FAM162A, KDM3B, RUVBL1, VCP, NEDD8, CAPZA1, NOL6, PGM1, FLOT1, ATP5MG, WDCP, PA2G4, DDX56, DDOST, RPS15A, IRAK1, RPL7A, HSD17B12, DRG2, GAMT, HAT1, HIGD1A, EIF3K, SRSF11, AASDHPPT, ZNF687, CCDC8, UBAP2, SON, ACIN1, PEF1, PRKDC, FASTKD4, NANP, IPO5, QSER1, COPRS, SUMO1, TIMM50, ATP5F1A, UBA3, ARL6IP4, CFL1, EIF2B4, NCLN, KIF11, SRPK1, UBXN4, GNAI2, GMPS, RPL15, RBM4, PPIL1, RSF1, ANKFY1, SURF6, HSD17B4, FKBP15, RAB7A, PSMA4, STT3A, TRIP13, SEH1L, RBM6, PSMB3, COMMD9, TRIP12, PREX1, VAPA, PDE12, DNAAF5, MTCH2, CBS, POLDIP3, EPB41, PSMB6, MACROD1, EPS15L1, AARS1, WDR5, CEP131, TBC1D12, MED1, CSTF3, KYAT3, RAB11FIP1, CNOT8, CAPNS1, NBN, NCAPH, RBPJ, CTTN, PGM2, PSMD6, RAI14, EIF4H, PPME1, RAB18, MRPL21, PDIA4, UTP14A, NMD3, PLIN3, IGF2BP1, STAG2, TOX4, SRM, MRE11, LMAN2, TFCP2, LARS1, TAB2, RPRD2, ERCC6L, WASHC5, KPNA2, KIAA1671, NIPBL, DHX9, TIPRL, MAPK3, RPL27A, PFKP, ANXA5, RPS20, MPI, SLC25A5, ICE1, MYH9, PCNA, PIK3C2A, AHCY, PSMD12, ZNF622, RAD21, EEF1G, DNTTIP2, PNP, NANS, ELAVL1, NUDC, CCDC88A, RFC4, ACACA, BCCIP, FXR2, GPRC5B, SPAG9, SND1, EIF3M, LGALS1, CNOT2, LUC7L3, TAF9B, NUP155, CAND1, NCAPG, NOC4L, PSMB1, XRCC4, DBN1, NUP98, GSTO1, SLC25A1, HNRNPA0, EIF2S1, BCAS3, APEH, UQCRC1, NUP88, CS, EWSR1, GANAB, NOP14, C11orf58, CORO1C, NPEPPS, WDR43, ARFGAP1, RNASEH2B, MTA3, SRP54, RPL6, OBI1, LPCAT1, PEBP1, GLO1, PPM1G, STX12, SWAP70, SKIC3, YARS1, KRT1, MTA2, PITPNB, SEC22B, PAICS, IST1, HSP90AA1, PTBP3, DNM2, ARID1A, OGA, EEF1A2, CCT6A, IRF2BP2, HDAC2, YAP1, FEN1, EEF1B2, CD44, ALDOC, TMED9, ALCAM, CDV3, ZNF185, GPI, TCF20, MAML1, NPM1, PPP1CA, TOP2B, DPYSL2, RAB5B, CAT, PATL1, NACC1, ATP5PB, SAMM50, RPS21, RPL5, SF3B6, BCAT2, VPS51, ISOC1, ZNF250, SUPT16H, MEF2D, CTNND1, CADM1, DDB1, BRIX1, HNRNPF, FLNB, ECI1, LARP1, HUWE1, LANCL1, CNP, LONP1, DDX18, PTGES3, SLC30A7, USP9X, AARSD1, GNAS, PSMD13, PRPF31, DHX30, RIF1, CLTC, CZIB, PDLIM3, TRIM28, EHD4, RAB6C, SEC31A, MYH14, CTNNA1, EPB41L3, CBLL1, SF3A1, CPNE3, EIF4B, CNOT1, NUP205, POLR3C, FAM114A2, STT3B, TCP1, SRP68, SNRPA1, ADAR, EDF1, CA8, KNL1, SRP72, ARHGAP21, PLP2, ACTR2, SDHA, GSTP1, TST, CSNK2A2, MMGT1, MPP1, STRN4, ARHGDIA, BRCA1, SCAMP1, TLN1, CHAMP1, HSD17B10, XPOT, ACOT9, GEMIN5, ASNS, FADS2, SLU7, NXF1, LASP1, DDX17, DKC1, MFF, HP1BP3, RAB1B, CPSF6, SPDL1, KIF5B, PCYOX1, RPS24, G3BP1, GNPNAT1, RBM27, IPO7, PRKCSH, NAP1L1, NAP1L4, ZYX, CAP1, ANLN, SLC25A24, STAU2, CHMP5, OSBP, KMT2D, UBE2V2, PDAP1, GFPT1, MON2, PKM, SFXN1, ABCD3, COX6C, EZR, KHSRP, PRKACG, CCAR1, SEC61B, PDCD4, UBAP2L, YME1L1, EPB41L2, GTF3C4, FLYWCH2, SPCS2, DDX21, DIDO1, HSPD1, SEC16A, PRKAR2A, FKBP4, SETX, RANGAP1, RAB21, CCDC50, SURF4, SMS, PPP2R1A, PROCR, ARID3B, MCM7, CSTB, MACROH2A1, ERH, CC2D1A, EDC4, G6PD, NAMPT, HSPA5, TRMT112, XPO1, PGLS, CNOT9, CTSC, SSRP1, RPL17, SPTLC1, BAX, LTA4H, ADNP, PLEC, PIK3R1, COPB1, GCFC2, HNRNPH1, MYH10, PDS5A, PRPF3, USP10, SF3B1, SNX12, RPS25, TIMM44, RBSN, TRIP11, JPT1, NSDHL, HNRNPU, PSMC2, RO60, LAS1L, ZC3H14, HNRNPD, RHEB, NCAPD2, SART1, CTNNA2, RAE1, TOR1AIP1, MAP4K2, MT-CO2, AQR, TXNL1, TP53BP2, GALNT2, LRIF1, P4HB, HMGCS1, BCKDK, MTAP, DDX6, SMCHD1, TKFC, UBA1, AP3D1, PPIH, PSMA3, MYL6, ROMO1, PRPF4, ABCE1, AKAP12, TARS1, RPS14, CORO7, PKN2, RRM1, MRPS28, MCMBP, DBNL, NIFK, PSMC5, TKT, CBX3, DPP3, TBL3, JMJD1C, REPS1, NOL11, COPG2, OBSCN, ETFB, CYC1, POLDIP2, BCAP31, CCAR2, RPL18A, TPD52L2, DDX41, EIF3E, SIX4, ACTR3, FUS, SCAF1, RPL38, KMT2A, RBM33, MCM3AP, TUBB8, TPI1, CAPZA2, FKBP1A, API5, SNRPD2, PDK3, PTRH2, PIN1, SRSF3, POFUT1, RPL13, BAG3, FAM120A, TRIR, CSTF2T, RFC5, AXL, SAPCD2, GYS1, ALDH9A1, USP14, IGBP1, MIF, CORO1B, ARPC3, WIPI2, NUBP2, SANBR, ATIC, MTHFD1, RIMOC1, CAPRIN1, PDIA3, CRKL, PRXL2A, COPZ1, SRSF10, WDR70, MOV10, ARHGAP1, RPS3, RPL19, AIMP2, DUT, UBA2, PARD3, SNRPC, ADSS2, PRCC, PPIL4, EGLN1, MRTO4, RPL4, ELAC2, TAF7L, DCP1B, BPTF, RPL35A, RHOG, EFNB1, ZMYM4, TES, PSME4, TOMM40, U2AF2, DDX46, SALL2, HSPH1, NT5DC1, FUBP1, PYGB, DARS1, XPO7, PSMD1, FDPS, GPX4, FKBP2, PAF1, NIT2, SART3, COMT, ACLY, PTPN1, SRPRB, SYMPK, RBBP4, SUGT1, RPL29, NCOR2, PPP6R3, STX7, PDLIM5, TP53, UBE2O, GATAD2B, AAMDC, MAT2A, TBCD, RPS3A, ACTN4, VIM, EIF3D, SPCS1, STRAP, TAF9, NUP93, RTCB, NONO, TK1, ARID2, SLC16A1, APMAP, ARPC4, TAGLN2, RBM10, APOO, HDLBP, RPS5, RPS12, TTC28, WASHC2C, NUP160, SLIRP, VAPB, CHAF1A, CCT8, ACTG1, RNF2, RADX, PRDX2, RANBP2, SH3GL1, TUFM, H1-2, SMC2, HNRNPUL1, EIF4G2, PELP1, S100A10, PRMT1, TTK, UNC45A, ADH5, ZBTB21, PSMD8, RBM22, RBL1, CWF19L2, PPP5C, NUP214, ZC3HAV1, AGTPBP1, SNRPE, TBCB, FRG1, PSMC1, GBE1, RPL27, PPP1R10, DNAJB4, CALR, SPART, DNM1L, VDAC1, KARS1, TARDBP, RRP8, TALDO1, WNK1, CYFIP2, RECQL, RPL12, RPL37A, FBXO22, BBX, AIMP1, SNX5, DDX1, PTBP1, RALY, MAPRE1, PPP1CC, DCTN1, SMARCA5, U2SURP, RPL36, STIP1, MCM2, NOC2L, ELP1, ZNF281, NUP153, CD59, EIF5B, MAP4, BYSL, TXNRD1, PSME1, RBM14, TRIM25, ESD, RNH1, SNAP23, PIAS2, RSL1D1, AKAP11, VCPIP1, GCN1, ISYNA1, PSMB5, GDI2, AP3B1, TXN, PPP1CB, NOLC1, SSR4, EIF2B2, AK4, GNL2, NUMA1, RHOA, RPA1, TPX2, DEK, ACOT7, YWHAH, LYPLA1, TSFM, CDK13, ASCC3, SF3B3, GAPDH, RPS2, COPB2, CAPN1, ATP6V1H, PCBP2, HMGB2, EHBP1, SNX18
Column: mmc2.xlsx-B_Analysis-Gene_names

Paper: PMC10788534 (part 1 of 2)
